Paper: PMC11922936
Source: Rummagene, which extracts columns of genes from supplementary tables. Genes are given as human symbols even where the study used another organism, and not in the table's order.

Column: SupplementaryFile5.pdf-0-CD1C
Genes (14): CD14, CD163, CD38, CD83, CLEC10A, FCER1A, FCGR3A, FCRL3, FCRL5, KLF2, LIPA, MZB1, S100A8, S100A9

Column: Table1.xlsx-Table_S4-Unnamed_3; Table1.xlsx-Table_S5-Unnamed_3; Table1.xlsx-Table_S6-Unnamed_1
Genes (6): AR, NR3C2, PPP1CB, TCN1, TEAD1, TFF2
